Source: Rummagene, which extracts columns of genes from supplementary tables. Genes are given as human symbols even where the study used another organism, and not in the table's order.

Genes (63): ABCB1, ADGRF5, AFM, ALB, APOA1, APOA2, APOA4, APOC1, APOC4, APOD, APOE, APOF, APOL1, APOM, ATRN, BCHE, BTD, CACNA2D1, CD59, CDH13, CDH5, CDKL3, CLEC3B, CNDP1, COMP, CRTAC1, DPP4, ECM1, F2, GLIPR2, GPLD1, GSN, HGFAC, HRG, ICOSLG, IGF1, IGFALS, IGFBP3, ITGB1, KIF5B, KLKB1, KRT15, L1TD1, LCAT, LRTM3, MTCL1, PGLYRP2, PI16, PIBF1, PON1, PON3, PZP, RBP4, SELENOP, SERPINA5, SERPINF2, SWT1, TF, THBS4, TTR, UMOD, UPF2, VTN
Column: 40364_2025_767_MOESM3_ESM.xlsx-Sheet1-UP

Genes (442): A1BG, A2M, ABCB1, ABCB4, ABI3BP, ABRACL, ACTA1, ACTA2, ACTB, ACTBL2, ACTC1, ACTG1, ACTG2, ADGRF1, ADGRF5, ADIPOQ, AFM, AGT, AHSG, ALB, ALCAM, ALDOA, ALDOB, AMBP, ANPEP, APCS, APOA1, APOA2, APOA4, APOB, APOC1, APOC2, APOC3, APOC4, APOD, APOE, APOF, APOH, APOL1, APOM, APP, AQP12A, ARFIP1, ARHGEF17, ATG7, ATN1, ATRN, AXL, AZGP1, B2M, B4GAT1, BASP1, BCHE, BST1, BTD, C1QA, C1QB, C1QC, C1R, C1RL, C1S, C1orf167, C1orf56, C2, C3, C4A, C4B, C4BPA, C5, C6, C7, C8A, C8G, C9, CA1, CA2, CACNA1H, CACNA1I, CACNA2D1, CALR, CAMP, CAT, CCAR1, CCDC174, CD109, CD14, CD248, CD44, CD59, CD93, CDH1, CDH13, CDH5, CDK5RAP2, CDKL3, CENPQ, CFAP69, CFAP91, CFB, CFD, CFH, CFHR1, CFHR2, CFHR3, CFHR4, CFHR5, CFI, CFL1, CFL2, CGGBP1, CHL1, CHMP2A, CLEC3B, CLU, CNDP1, CNTN1, COL18A1, COL6A1, COL6A3, COMP, CP, CPB2, CPN1, CPN2, CREB3L2, CRISP3, CRP, CRTAC1, CRTC3, CSDE1, CSF1R, CST3, CTSD, CTSZ, DAG1, DCSTAMP, DDIT4L, DDX17, DMKN, DNAH5, DOCK10, DOCK7, DPP4, DST, ECM1, EFEMP1, EFNA1, ENPP2, F10, F12, F13A1, F13B, F2, F5, FAM216A, FAM3C, FAM81B, FBLN1, FCGBP, FCGR3A, FCGR3B, FCN2, FETUB, FGA, FGB, FGD6, FGG, FLNA, FLT4, FN1, FNIP2, GC, GGH, GJA5, GLIPR2, GOLM1, GOT1L1, GP1BA, GPLD1, GPX3, GSN, HBB, HBD, HBE1, HBG1, HBG2, HFE, HGFAC, HLA-A, HLA-B, HLA-C, HLA-E, HLA-G, HP, HP1BP3, HPR, HPX, HRG, HSPA5, HSPG2, HYI, ICAM1, ICAM3, ICE1, ICOSLG, IGF1, IGFALS, IGFBP2, IGFBP3, IGFBP4, IGFBP6, IGFBP7, IGL, IGLL5, IL1RAP, ING2, INPP5F, IPO13, ISLR, ITGB1, ITIH1, ITIH2, ITIH3, ITIH4, JARID2, JCHAIN, KDM5D, KDM6A, KIAA0586, KIF5B, KLKB1, KNG1, KRT1, KRT10, KRT15, KRT2, KRT3, KRT4, KRT5, KRT6A, KRT6B, KRT6C, KRT71, KRT72, KRT73, KRT74, KRT75, KRT76, KRT77, KRT79, KRT81, KRT83, KRT85, KRT86, KRT9, L1TD1, LAMB1, LAMP1, LAMP2, LCAT, LCN2, LCP1, LCP2, LDHB, LGALS1, LGALS3BP, LINGO2, LLGL2, LMAN2, LPA, LRG1, LRP1, LRR1, LRTM3, LTF, LUM, LYVE1, LYZ, MADCAM1, MAGEB10, MAN1A1, MANF, MASP1, MASP2, MBL2, MC4R, MCAM, MINPP1, MIS18BP1, MMRN1, MMRN2, MPO, MRPL19, MST1, MTCL1, MTMR3, MVB12B, MYO1B, NEK11, NRP1, OAF, OAS1, OBI1, OLFM1, ORM1, ORM2, PAK1, PCDH12, PCOLCE, PDE4DIP, PDIA3, PEBP4, PF4, PF4V1, PFN1, PGLYRP2, PHEX, PHOX2B, PI16, PIBF1, PLAU, PLG, PLS3, PLTP, PLXDC2, PODXL, POLR3E, PON1, PON3, POTEE, POTEF, POTEI, POTEJ, PPBP, PPIA, PPP2R2A, PPP2R2D, PRAP1, PRDX1, PRDX2, PRG4, PROC, PROCR, PROS1, PROZ, PTGDS, PTPRG, PTPRJ, PURG, PVR, PZP, QSOX1, RBM12B, RBP4, RCN1, RFXANK, RIDA, ROBO4, RPGRIP1, RYR2, S100A6, S100A8, S100A9, SAA1, SAA2, SAA4, SCFD1, SELENOP, SELL, SERPINA1, SERPINA10, SERPINA11, SERPINA2, SERPINA3, SERPINA4, SERPINA5, SERPINA6, SERPINA7, SERPINC1, SERPIND1, SERPINF1, SERPINF2, SERPING1, SETD3, SH3BGRL3, SHBG, SIRPA, SIRPB1, SLC25A16, SLC4A9, SMARCA5, SOD3, SPARC, SPARCL1, SPP1, SPR, SPRYD4, SRGN, SSH1, SWT1, TAGLN2, TBC1D2, TBX20, TERF1, TF, TFRC, TGFBI, THBS1, THBS2, THBS4, TIMP1, TIMP2, TMSB4X, TNC, TNFRSF12A, TNXB, TPI1, TPM1, TPM2, TPM3, TPM4, TRAF6, TRPM7, TRPS1, TTR, UBE2O, UBE3A, UMOD, UPF2, VASN, VASP, VCAM1, VNN1, VTN, VWF, YLPM1, YWHAZ, ZDHHC20, ZFAND1, ZNF292, ZNF488, ZYX
Column: 40364_2025_767_MOESM4_ESM.xlsx-Sheet_1-Protein

Paper: PMC11974158
